Paper: PMC7455042
Gene lists read by software from the paper's tables and supplementary files (Rummagene). Names were converted to human gene symbols, whatever the organism studied; row order is not kept.

Column: pone.0233247.s007.xlsx-Sheet1-Table_S7_List_of_ALS_genes
Caption: ALS risk [81] (list of ALS genes, and mouse protein counterparts, are shown in **S7 Table**)  List of human ALS genes and mouse protein counterparts derived from Table 1 in Nguyen et al Trends Genet.34(6) (2018) 404–423.(XLSX)  Click here for additional data file
Genes (30): ALS2, ANXA1, ATXN2, C9orf72, CCNF, CCS, CFAP410, CHCHD10, CHCHD3, CHCHD6, FUS, GLE1, GRN, KITLG, MAPT, MATR3, NEK1, OPTN, PFN1, RAB8A, RRM2, SMCR8, SOD1, TARDBP, TBK1, TIA1, TUBA4A, VAPB, VCP, WDR41
